Paper: PMC13693683
Gene lists read by software from the paper's tables and supplementary files (Rummagene). Names were converted to human gene symbols, whatever the organism studied; row order is not kept.

Column: sciadv.aee5701_sm.pdf-0-Gene
Genes (16): AGO2, FGL1, FKBP15, HDAC9, IFNGR2, LHFPL2, NAGK, NDRG1, NPL, PLB1, PTGDR, SH3BP5L, SNX11, STXBP2, TMCC3, TOM1
